Paper: PMC10362845
Gene lists read by software from the paper's tables and supplementary files (Rummagene). Names were converted to human gene symbols, whatever the organism studied; row order is not kept.

Column: peerj-11-15651-s002.xlsx-FOLD_changes-Symbol
Caption: In this test, many genes were observed to be upregulated or downregulated (details in **File S2**)  The full list of gene expression changes  Click here for additional data file
Genes (89): ABL1 ACTB AIFM1 AKT1 APAF1 B2M BAD BAG1 BAG3 BAK1 BAX BCL10 BCL2 BCL2A1 BCL2L1 BCL2L10 BCL2L11 BCL2L2 BFAR BID BIK BIRC2 BIRC3 BIRC5 BIRC6 BNIP2 BNIP3 BNIP3L BRAF CASP1 CASP10 CASP14 CASP2 CASP3 CASP4 CASP5 CASP6 CASP7 CASP8 CASP9 CD27 CD40 CD40LG CD70 CFLAR CIDEA CIDEB CRADD CYCS DAPK1 DFFA DIABLO FADD FAS FASLG GADD45A GAPDH HPRT1 HRK IGF1R IL10 LTA LTBR MCL1 NAIP NFKB1 NOD1 NOL3 PYCARD RIPK2 RPLP0 TNF TNFRSF10A TNFRSF10B TNFRSF11B TNFRSF1A TNFRSF1B TNFRSF21 TNFRSF25 TNFRSF9 TNFSF10 TNFSF8 TP53 TP53BP2 TP73 TRADD TRAF2 TRAF3 XIAP
